Paper: PMC3679224
Source: Rummagene, which extracts columns of genes from supplementary tables. Genes are given as human symbols even where the study used another organism, and not in the table's order.

Column: v1.xml-Table_1-Gene
Genes (25): ADAMTS9 ARAP1 BCL11A CDKAL1 DUSP9 FTO HMGA2 HNF1A HNF1B IRS1 JAZF1 KCNJ11 KCNQ1 KLF14 MTNR1B NOTCH2 PPARG PRC1 SLC30A8 TCF7L2 THADA TP53INP1 WFS1 ZBED3 ZFAND6

Column: v1.xml-Table_2-Gene
Genes (5): CDKAL1 FTO KCNJ11 THADA WFS1
